Paper: PMC9365857
Gene lists read by software from the paper's tables and supplementary files (Rummagene). Names were converted to human gene symbols, whatever the organism studied; row order is not kept.

Column: 41598_2022_Article_17887.nxml--Gene
Caption: To test the potential for cell-specific expression of **1**  11q23.1 trans-eQTL targets identified as cluster 11 markersAZGP1SH2D6LRMPPTGS1IL17RBBMXALOX5MATKSH2D7GNG13TRPM5PLCG2PSTPIP2HTR3E
Genes (14): ALOX5, AZGP1, BMX, GNG13, HTR3E, IL17RB, IRAG2, MATK, PLCG2, PSTPIP2, PTGS1, SH2D6, SH2D7, TRPM5

Column: 41598_2022_17887_MOESM3_ESM.csv--gene
Caption: To test the potential for cell-specific expression of 11q**2**  Supplementary Information 3
Genes (957): ABCC3, ABRACL, ACAA1, ACAA2, ACADS, ACAT1, ACO2, ACTB, ACTG1, ADIRF, ADM, AGPAT2, AGR2, AK2, AKAP19, AKAP9, AKR1B10, AKR1C3, AKR7A3, ALDH2, ALDOA, ALOX5, ALOX5AP, AMN, AMN1, ANG, ANP32B, ANPEP, ANXA13, ANXA2, ANXA4, AOC1, APLP2, APOBEC3B, APRT, AQP8, ARF1, ARL14, ARL6IP1, ARPC1A, ARPC1B, ARPC2, ARPC3, ARPC5, ASCL2, ASL, ASS1, ATP1A1, ATP1B1, ATP1B3, ATP2A3, ATP5F1A, ATP5F1B, ATP5F1C, ATP5F1D, ATP5F1E, ATP5IF1, ATP5MC1, ATP5MC2, ATP5MC3, ATP5ME, ATP5MF, ATP5MG, ATP5MGL, ATP5MJ, ATP5MK, ATP5PB, ATP5PD, ATP5PF, ATP5PO, ATP6V0B, ATP6V0D1, ATP6V1G1, AVIL, AZGP1, B2M, B3GNT8, BANF1, BBLN, BCAS1, BEST2, BEST4, BIK, BIRC5, BLOC1S1, BMX, BSG, BTF3, BTG1, BTNL8, BUB3, C11orf86, C12orf57, C12orf75, C17orf75, C19orf33, C1QBP, CA1, CA11, CA2, CA4, CA7, CACYBP, CALM1, CALM2, CAMTA1, CAP1, CAPN2, CAPN8, CARD16, CAST, CAT, CBR1, CCDC6, CCL14, CCL15, CCNB1, CCNB2, CCT5, CD14, CD164, CD59, CD63, CD9, CD99, CDA, CDC20, CDH17, CDHR2, CDHR5, CDK1, CDKN1A, CDKN3, CDX1, CDX2, CEACAM1, CEACAM5, CEACAM6, CEACAM7, CENPM, CENPV, CENPW, CES2, CFDP1, CFL1, CHCHD10, CHCHD2, CHMP2A, CHMP4B, CHMP5, CHP2, CIB1, CIRBP, CISD3, CKB, CKMT1A, CKMT1B, CKS1B, CKS2, CLCA1, CLCA4, CLDN23, CLDN3, CLDN4, CLDN7, CLIC1, CLTB, CMAS, CMBL, CMPK1, CNBP, COA3, COMMD6, CORO1B, COX17, COX4I1, COX5A, COX5B, COX6A1, COX6B1, COX6C, COX7A2, COX7A2L, COX7B, COX7C, COX8A, COXFA4, COXFA4L3, CREB3L1, CRIP1, CRYL1, CST3, CSTB, CTSA, CTSD, CTSE, CTSS, CTSZ, CYB5A, CYBA, CYC1, CYCS, CYP3A5, CYSTM1, DBI, DCTPP1, DDAH2, DDX5, DECR1, DEFB1, DEK, DHRS11, DHRS9, DMAC1, DMBT1, DNPH1, DSTN, DTYMK, DUT, DYNLL1, DYNLRB1, DYNLT1, EBPL, ECH1, ECHS1, EEF1A1, EEF1B2, EEF1D, EEF2, EFNA1, EIF1, EIF1B, EIF3D, EIF3E, EIF3F, EIF3H, EIF3I, EIF3K, EIF3L, EIF4G2, EIF5, EIF5A, ELF3, ELOB, EMP1, ENO1, ENTPD8, EPCAM, EPS8L3, ERH, ERI3, ERLN, ETFA, ETFB, ETHE1, ETS2, EZR, FABP1, FABP12, FABP3, FABP5, FAM162A, FAM177A1, FAM3D, FAU, FBL, FCGBP, FCGRT, FDX1, FFAR4, FHL2, FKBP1A, FKBP2, FKBP8, FLNB, FOS, FOSB, FOXA3, FTH1, FTL, FXYD3, FYB1, GALE, GAPDH, GCNT3, GDPD3, GFUS, GGCT, GGH, GHITM, GLRX, GLUL, GMDS, GNA11, GNAS, GNG13, GNG5, GOLM1, GPA33, GPR15LG, GPRC5A, GPRC5C, GPX1, GPX2, GPX4, GRN, GSN, GSTK1, GSTO1, GSTP1, GTF3C6, GUCA2A, GUCA2B, GUK1, H1-2, H2AJ, H2AZ1, H2AZ2, H3-3A, H3-3B, H4C3, HADH, HADHB, HCK, HEPACAM2, HES1, HES4, HIGD1A, HINT1, HLA-A, HLA-B, HLA-C, HLA-E, HLA-F, HMGA1, HMGB1, HMGB2, HMGB3, HMGCS2, HMGN1, HMGN2, HNRNPA0, HNRNPA1, HNRNPA2B1, HNRNPA3, HNRNPC, HNRNPF, HNRNPK, HNRNPM, HOOK2, HPCAL1, HPGD, HPGDS, HRCT1, HSBP1L1, HSD11B2, HSD17B11, HSD17B2, HSP90AA1, HSP90AB1, HSPA1A, HSPA8, HSPB1, HSPD1, HSPE1, HTATIP2, HTR3E, ID1, ID2, ID3, IDH2, IER2, IFI27, IFI6, IFNGR2, IFT172, IFT25, IGFBP2, IL17RB, IL32, ILF2, IMPDH2, INAVA, IRAG2, ISG15, ISG20, ITLN1, ITM2B, ITM2C, JPT1, JUN, JUNB, JUND, KLF4, KLF5, KLF6, KLK1, KLK11, KLK12, KPNA2, KRT18, KRT19, KRT20, KRT8, KRT81, KRT82, KRT83, KRT84, LAMB3, LAMTOR4, LAMTOR5, LAPTM4A, LDHA, LDHB, LEFTY1, LGALS3, LGALS3BP, LGALS4, LGALS9B, LIMA1, LITAF, LRP1, LRP10, LRRC26, LSM3, LSM4, LSM5, LSR, LUC7L3, LYPD8, MAD2L1, MALL, MAOA, MAP1LC3B, MARCKSL1, MATK, MB, MCM7, MDH1, MDH2, MDK, MEP1A, MGLL, MGST1, MGST3, MICOS10, MIF, MISP, MLEC, MLLT3, MLPH, MMP24OS, MPC1, MPC2, MPST, MRPL12, MRPL34, MRPL41, MRPL51, MRPS21, MS4A12, MSLN, MT-ATP6, MT-CO1, MT-CO2, MT-CO3, MT-CYB, MT-ND1, MT-ND2, MT-ND3, MT-ND4, MT-ND4L, MT-ND5, MT-ND6, MT1E, MT1F, MT1G, MT1H, MT1M, MT1X, MT2A, MTCH2, MUC1, MUC12, MUC13, MUC2, MUC21, MVP, MXD1, MYH14, MYL12A, MYL12B, MYL6, MYO15B, MYOM1, MZT2A, MZT2B, NAAA, NACA, NACA2, NANS, NBEAL1, NCOR1, NDRG1, NDUFA1, NDUFA10, NDUFA11, NDUFA12, NDUFA13, NDUFA5, NDUFA6, NDUFA8, NDUFA9, NDUFAB1, NDUFB1, NDUFB10, NDUFB11, NDUFB2, NDUFB3, NDUFB4, NDUFB5, NDUFB6, NDUFB7, NDUFB8, NDUFB9, NDUFC1, NDUFC2, NDUFS2, NDUFS3, NDUFS5, NDUFS6, NDUFS7, NDUFV1, NDUFV2, NEURL1, NHERF1, NHP2, NICOL1, NLN, NME1, NOP10, NOP53, NPDC1, NPM1, NQO1, NT5C, NUCKS1, NUPR1, NUSAP1, NXPE4, OAS1, OAZ1, OCIAD2, OLFM4, OST4, OTOP2, PA2G4, PABPC1, PARK7, PARM1, PBK, PBXIP1, PCK1, PCLAF, PCNA, PCSK1N, PDHA1, PDIA3, PDIA6, PDLIM1, PEBP1, PEX26, PFDN5, PFN1, PGAM1, PGK1, PHB1, PHB2, PHGR1, PHLDA2, PI3, PIGR, PKIB, PKM, PLA2G10, PLA2G2A, PLAAT4, PLAC8, PLAUR, PLCG2, PLGRKT, PLP2, PLPP1, PLPP2, PNPLA2, POLR2L, POMP, PPA1, PPARG, PPCS, PPDPF, PPIA, PPIB, PPIC, PPP1CA, PPP1R14A, PPP1R14D, PPP1R1B, PRAP1, PRDX1, PRDX2, PRDX3, PRDX4, PRDX5, PRDX6, PRELID1, PRR13, PRR15, PRR15L, PRSS23, PRSS3, PRSS8, PRXL2A, PSAP, PSMB3, PSMB9, PSME2, PSTPIP2, PTGES3, PTGR1, PTGS1, PTMA, PTPN18, PTTG1, PTTG1IP, PXMP2, PYCARD, QSOX1, RAB11A, RAB1A, RAB25, RAB27A, RAB2A, RAB5C, RABAC1, RAC1, RACK1, RAN, RANBP1, RARRES2, RASSF6, RASSF7, RBM3, RBM39, REEP5, REP15, RETNLB, RETSAT, RGMB, RHOA, RHOC, RHOF, RNASE1, RPL10, RPL10A, RPL11, RPL12, RPL13, RPL13A, RPL14, RPL15, RPL17, RPL18, RPL18A, RPL19, RPL21, RPL22, RPL23, RPL23A, RPL24, RPL26, RPL27, RPL27A, RPL28, RPL29, RPL3, RPL30, RPL31, RPL32, RPL34, RPL35, RPL35A, RPL36, RPL36A, RPL36AL, RPL37, RPL37A, RPL38, RPL39, RPL4, RPL41, RPL5, RPL6, RPL7, RPL7A, RPL8, RPL9, RPLP0, RPLP1, RPLP2, RPS10, RPS11, RPS12, RPS13, RPS14, RPS15, RPS15A, RPS16, RPS18, RPS19, RPS2, RPS20, RPS21, RPS23, RPS24, RPS25, RPS26, RPS27, RPS27A, RPS27L, RPS28, RPS29, RPS3, RPS3A, RPS4X, RPS4Y1, RPS5, RPS6, RPS7, RPS8, RPS9, RPSA, RPSA2, RRBP1, RSRP1, RTN4, RWDD1, S100A10, S100A11, S100A14, S100A16, S100A6, S100P, SAP18, SARAF, SAT1, SBDS, SCAND1, SCIN, SCP2, SDCBP2, SDHB, SDHC, SDHD, SEC11C, SEC61G, SELENBP1, SELENOH, SELENOK, SELENOM, SELENOP, SELENOW, SEPHS2, SERBP1, SERF2, SERINC2, SERPINA1, SERPINA11, SERPINB1, SERPINB6, SF3B5, SFN, SH2D6, SH2D7, SH3BGRL3, SIVA1, SKP1, SKP2, SLC16A3, SLC17A4, SLC20A1, SLC25A3, SLC25A31, SLC25A5, SLC25A6, SLC26A2, SLC26A3, SLC44A4, SLC51A, SLC51B, SLC67A1, SLC6A8, SMC4, SMIM14, SMIM22, SMOC2, SMPDL3A, SNORC, SNRPB, SNRPD1, SNRPD2, SNRPF, SNRPG, SNX3, SOD1, SOX4, SPATS2L, SPCS1, SPDEF, SPIB, SPINK1, SPINK4, SPINT1, SPINT2, SQOR, SQSTM1, SRI, SRP14, SRP9, SRSF2, SRSF3, SRSF7, SSR2, SSR4, ST14, ST6GALNAC1, STAP2, STARD10, STMN1, SUB1, SUCLG1, SUCLG2, SULT1A1, SULT1A2, SUMO1, SUMO2, SYTL2, TAGLN2, TALDO1, TAX1BP3, TCEA3, TDP2, TFF1, TFF3, TIMM13, TJP3, TK1, TKT, TM4SF5, TMA7, TMBIM1, TMBIM4, TMBIM6, TMEM106C, TMEM141, TMEM171, TMEM176A, TMEM176B, TMEM37, TMEM45B, TMEM54, TMEM59, TMIGD1, TMPRSS2, TMSB10, TMSB4X, TNFRSF1A, TNFSF10, TOMM7, TP53I3, TP53INP2, TPD52, TPI1, TPM1, TPM3, TPSG1, TPT1, TRIM31, TRIR, TRPM5, TSC22D1, TSPAN1, TSPAN11, TSPAN12, TSPAN13, TSPAN3, TSPAN8, TSPO, TST, TSTD1, TUBA1A, TUBA1B, TUBA1C, TUBB, TUBB2A, TUBB4B, TUFM, TXN, TXN2, TXNDC17, TXNIP, TYMP, TYMS, U2AF1, UBA52, UBB, UBC, UBE2C, UBE2D3, UBE2K, UBE2T, UBL5, UBXN4, UGDH, UGP2, UGT2B17, UPP1, UQCR10, UQCR11, UQCRB, UQCRC1, UQCRC2, UQCRFS1, UQCRH, UQCRQ, VAMP2, VAMP8, VAPA, VDAC1, VDAC2, VPS28, VPS29, VSIG2, WDR11, WFDC2, WSB1, XBP1, XRCC6, YBX1, YWHAH, YWHAQ, ZFP36, ZFP36L2, ZG16, ZG16B, ZNF428, ZWINT

Column: 41598_2022_17887_MOESM1_ESM.docx-1-Gene_symbol
Caption: genes comprising this module are specifically related to the expression of POU2AF2, Supplementary Table **S2**  Supplementary Information 1
Genes (35): ALOX5, ALOX5AP, ASTE1, BMX, CCN1, CD96, CRYM, FANK1, FYB1, GNG13, HCK, HTR3E, IL17RB, KLK4, L3MBTL1, MARCKSL1, MATK, MSLN, MYOM1, OGDHL, P2RY2, PLCG2, PLEKHG4, PSTPIP2, PTGS1, PTPRD, RAI1, RNF32, SCRN1, SH2D6, SH2D7, SLC49A3, SNRPA, TRPM5, WWP2

Column: 41598_2022_17887_MOESM1_ESM.docx-1-IKZF4
Caption: genes comprising this module are specifically related to the expression of POU2AF2, Supplementary Table **S2**  Supplementary Information 1
Genes (35): AFAP1L2, APH1B, ARHGAP31, ARHGEF2, ARHGEF3, ATF3, CAMP, CAPN9, CAPRIN2, CGNL1, CHSY1, COL1A1, CRPPA, DKK3, DNAAF9, FGFRL1, FILIP1L, GFI1B, GNB5, HTR3C, IRAG2, MT1H, NOTCH4, PGAM4, PIK3CG, PIP5KL1, PODXL, PPP1R3B, PRAG1, RIPOR1, RNF144A, SLC25A30, TBC1D24, TRIB1, ZFP1

Column: 41598_2022_17887_MOESM1_ESM.docx-2-Gene
Caption: genes comprising this module are specifically related to the expression of POU2AF2, Supplementary Table **S2**  Supplementary Information 1
Genes (11): ALOX5, AZGP1, BMX, IL17RB, IRAG2, PLCG2, PSTPIP2, PTGS1, SH2D6, SH2D7, TRPM5

Column: 41598_2022_17887_MOESM1_ESM.docx-4-Gene
Caption: genes comprising this module are specifically related to the expression of POU2AF2, Supplementary Table **S2**  Supplementary Information 1
Genes (22): ALOX5, ANKHD1, AZGP1, BMX, CAMP, GIN1, GNG13, HTR3C, HTR3E, IL17RB, IRAG2, MATK, OGDHL, PIK3CG, PLCG2, POU2AF2, POU2AF3, PSTPIP2, PTGS1, SH2D6, SH2D7, TRPM5
